Paper: PMC6916397
Source: Rummagene, which extracts columns of genes from supplementary tables. Genes are given as human symbols even where the study used another organism, and not in the table's order.

Column: AJMG-179-927-s001.docx-0-Likely_pathogenic_mutations_4
Caption: clinical presentation deviates from the established gene‐linked phenotype as summarized in (Supporting Information Table **S6**)  Supplementary Table 1 Novel LP variants in diagnostic cases (VUS in novel candidate genes are in bold) Supplementary Table 2: Previously reported P/LP variants in diagnostic cases Supplementary Table 3: Detailed clinical features in diagnostic cases Supplementary Table 4: Detailed CES reanalysis data Supplementary Table 5: Directly treatable disorders identified by CES Supplementary Table 6: List of cases with atypical presentation, thus broadening the phenotypic spectrum of the respective disorders  Click here for additional data file
Genes (100): GFPT1, CYP2R1, TRAF3IP2, PEX2, SLC10A2, PEX13, ATRX, FANCA, LRBA, COL7A1, TMPRSS4, ATP6V0A4, COL4A5, CNTNAP1, MICU1, RPIA, SLC25A15, CPLANE1, B3GALNT2, LAMA1, GNPTG, IFT25, NPC1, KDM5C, BMPER, AIPL1, PDHA1, VPS13B, KCTD7, IGHMBP2, LAMTOR4, LIPH, DNAH11, TMEM94, GCLC, ANK3, GLE1, PTH, FBXL4, TCTN3, SLC46A1, FBP1, HUWE1, SLC2A2, SPTA1, ITPA, DYM, POLH, FKTN, UNC13A, USP35, PGAP3, GALNT11, RAB27A, DAG1, EIF2AK3, DNAH5, PLEC, SCHIP1, NEXMIF, RRM2B, ASPM, PIEZO1, MYBPC3, HPS5, MED17, TAF1, ELOVL4, IQCJ-SCHIP1, CC2D2A, EIF2B2, NHEJ1, MAP4K4, ACY1, ATPAF2, ALDH7A1, CHRNA1, LONP1, EDNRB, OCLN, PHKB, WWOX, POMT1, SLC6A3, LIFR, CWF19L1, DDX3X, GJC2, NEB, NBEAL2, LRP5, RYR1, KPTN, TBCD, XYLT1, CUL7, CENPF, KLHL41, PDE6C, ECEL1

Column: AJMG-179-927-s001.docx-1-Previously_reported_mutations
Genes (58): PLA2G6, CLCN1, ABCB4, COL7A1, SLC24A5, PEX5, TP53, MYL2, SMARCB1, BCS1L, GALC, XYLT1, SGCA, RYR1, CDK13, CC2D2A, VPS13B, TMPRSS3, SRD5A3, TMIE, NSD1, TRAPPC9, UQCRQ, RSPH9, OTOF, PCNT, FGFR2, CSNK2A1, MCEE, SEPSECS, LAMA2, MECP2, ATM, SATB2, PIK3CD, TBCD, MAP2K1, TNNI2, MKKS, TCOF1, SYNGAP1, ISCA2, LDB3, MYH3, MBD5, FOXP3, C12orf57, TPM2, CLCN4, PEX1, RNASEH2C, DDC, CLCNKB, FLG, SELENON, TRPV4, PTPN11, SNX14

Column: AJMG-179-927-s001.docx-2-Gene
Genes (188): CENPF, SETD2, EIF2AK3, BSCL2, SYNGAP1, STING1, EHMT1, UNC13A, AIPL1, PEX5, PEX13, RSPH9, KPTN, TBX18, CWF19L1, DAG1, FBP1, PCNT, CLCN1, KDM5C, OCLN, NSD1, CYP2R1, CLCNKB, LDB3, FGFR2, ANKRD11, ELOVL4, SLC25A15, ACY1, WWOX, OTOF, PPP2R5C, TRAPPC11, PIEZO1, SLC2A2, FBXL4, ATP6V0A4, SLC24A5, DYNC1H1, SATB2, SELENON, LONP1, HUWE1, FOXP2, MED17, HNRNPU, B3GALNT2, COL5A2, COL1A1, COL7A1, FKTN, GRM5, MAP4K4, SNX14, POGZ, COL3A1, MYL2, ARID1B, ECEL1, SLC6A3, DDC, SIX6, CHRNA1, GCLC, KLHL41, C12orf57, TMPRSS3, TMPRSS4, KIF1A, GALNT11, RAD21, RAB27A, RYR1, TMEM94, XYLT1, SPTA1, ATRX, GRIN2A, IGHMBP2, RRM2B, MEF2C, PURA, DDX3X, ANK3, IFT25, CLCN3, EIF2B2, MAP2K1, DSG2, CNTNAP1, ASPM, TMIE, UBE3A, LAMA1, NEXMIF, NPC1, SHANK3, POLH, POMT1, CSNK2A1, FLG, ATL1, MKKS, CUL7, EDNRB, PEX2, SMARCB1, MICU1, SCN2A, RUNX2, NF1, KCTD7, PKHD1, SALL4, FOXP3, KAT6B, CHD2, KCNT1, HPS1, TBCD, PEX1, TP53, SLC10A2, MYBPC3, MECP2, TRPV4, ALDH7A1, CDK9, GFPT1, LAMA2, TP63, MACF1, COL11A1, TCOF1, PDHA1, CAMTA1, SGCA, ASXL3, CLCN4, ATPAF2, TCTN3, LDLR, PIK3CD, DNMT3A, ACTA1, NEB, TAF1, PTH, LIFR, VPS13B, NHEJ1, RNASEH2C, KMT2D, DYM, MED13L, COL4A5, PGAP3, GATAD2B, LIPH, GJC2, PLA2G6, DES, ITPA, PLEC, GNPTG, PHKB, TRAF3IP2, SPECC1L, PDE6C, SLC46A1, MBD5, OPA1, SLC4A1, SEPSECS, MYH3, TRAPPC9, PTPN11, UQCRQ, DNAH11, CC2D2A, ABCB4, USP35, AHDC1, SLC9A9, LRBA, HPS5, BCS1L

Column: AJMG-179-927-s001.docx-4-Gene
Genes (8): MICU1, NPC1, SLC46A1, LDLR, CYP2R1, SLC25A15, FBP1, SLC2A2

Column: AJMG-179-927-s001.docx-5-Variant_Gene
Genes (5): HUWE1, ANKRD11, CYP2R1, CENPF, DYM
